Source: Rummagene, which extracts columns of genes from supplementary tables. Genes are given as human symbols even where the study used another organism, and not in the table's order.

Genes (20): ATP1B3, ATP6V0E1, CDS2, CHMP4B, DNAJC19, EFR3A, FAM50A, INTS6, IRF4, MYB, MYBL2, NMT1, PCYT1A, POP7, RAB6A, RPP25L, SNAP23, STX4, TP53BP1, TTC7A
Column: 41598_2022_Article_6813.nxml--G1
Caption: a genome-wide analysis to calculate C-scores for all genes with negative mean dependency scores (G**1**)  Top 20 C-score gene pairsFAM50BRPP25CDS1EFR3BRAB6BINTS6LCHMP4CATP6V0E2TTC7BDNAJC15STX2PTK2PCYT1BNMT2SNAP25ATP1B1CAMSAP2MYBL1EDA2R

Genes (19): ATP1B1, ATP6V0E2, CAMSAP2, CDS1, CHMP4C, DNAJC15, EDA2R, EFR3B, FAM50B, INTS6L, MYBL1, NMT2, PCYT1B, PTK2, RAB6B, RPP25, SNAP25, STX2, TTC7B
Column: 41598_2022_Article_6813.nxml--G2

Genes (1590): AAMP, AARS1, AASDHPPT, ABCA2, ABCC3, ABCF1, ABCG1, ABI1, ACD, ACIN1, ACLY, ACO2, ACSL3, ACSL4, ACTB, ACTG1, ACTL6A, ACTN4, ACTR10, ACTR1A, ACTR2, ACTR3, ADAM11, ADAT3, ADRM1, ADSL, ADSS2, AFDN, AFG2A, AFG3L2, AGPAT1, AHCY, AHCYL1, AIFM1, AIRIM, AJUBA, AKIRIN2, AKT2, ALAD, ALAS1, ALDOA, ALG1, ALG12, ALG13, ALG2, ALG5, ALG6, ALG8, ALG9, AMD1, ANKLE2, ANKRD49, ANLN, AP1B1, AP1M1, AP2M1, AP2S1, AQR, ARCN1, ARF1, ARF4, ARF6, ARFRP1, ARHGAP29, ARHGAP45, ARHGEF7, ARID2, ARIH1, ARL2, ARMC5, ARPC2, ARPC3, ARPC4, ASF1B, ASH2L, ATF7IP, ATG4B, ATIC, ATL2, ATM, ATP1A1, ATP1B3, ATP2A2, ATP2B1, ATP2C1, ATP5F1A, ATP5PB, ATP5PF, ATP5PO, ATP6AP1, ATP6AP2, ATP6V0A2, ATP6V0B, ATP6V0C, ATP6V0D1, ATP6V0E1, ATP6V1A, ATP6V1B2, ATP6V1C1, ATP6V1D, ATP6V1E1, ATP6V1G1, ATP6V1H, ATRIP, ATRN, ATRX, ATXN10, AUP1, AURKA, AURKB, AZIN1, B3GNT2, BANF1, BCAR1, BCAS2, BCL2, BCL2L1, BCL2L2, BCL6, BCS1L, BDP1, BET1, BIRC2, BIRC6, BOP1, BRAF, BRAT1, BRCA1, BRD2, BRF1, BRF2, BRIP1, BRIX1, BUB1B, BUD13, BUD23, BUD31, BYSL, C11orf58, C18orf21, C19orf25, C19orf53, C1D, C1orf74, C3orf38, CAB39, CACTIN, CAD, CAP1, CAPRIN1, CAPZB, CARM1, CASC3, CBFB, CCAR1, CCDC12, CCDC174, CCDC47, CCDC6, CCDC86, CCNC, CCND1, CCND2, CCND3, CCNE1, CCNK, CCNL1, CCNT1, CCP110, CCT2, CCT5, CCT6A, CCT8, CD151, CDAN1, CDC123, CDC20, CDC26, CDC40, CDC42, CDC45, CDC50A, CDC6, CDC7, CDCA5, CDCA8, CDH2, CDIN1, CDIPT, CDK11A, CDK4, CDK6, CDK7, CDK8, CDK9, CDS2, CDT1, CDX2, CEBPB, CENATAC, CENPA, CENPE, CENPF, CENPH, CENPI, CENPK, CENPS, CENPT, CENPU, CENPW, CEP120, CEP135, CEP152, CEP192, CEP295, CEP350, CEP43, CEP44, CEPT1, CERS2, CERT1, CFAP20, CFDP1, CFL1, CFLAR, CHCHD3, CHCHD4, CHD1, CHD7, CHEK1, CHKA, CHMP3, CHMP4B, CHMP5, CHMP6, CHMP7, CHORDC1, CHP1, CHUK, CIAO1, CIAO2B, CIAPIN1, CINP, CITED2, CLASRP, CLPB, CLTC, CMIP, CMPK1, CNIH2, CNIH4, CNOT1, CNOT7, COA5, COASY, COG2, COG3, COG4, COG7, COG8, COP1, COPA, COPB1, COPB2, COPE, COPG1, COPS3, COPS4, COPS6, COQ8B, COX10, COX4I1, COX6B1, COX7C, CPAP, CPOX, CPSF1, CRCP, CRK, CRKL, CRNKL1, CRTC2, CSDE1, CSE1L, CSNK1D, CSNK2B, CSTF1, CSTF2, CSTF3, CTCF, CTDNEP1, CTDP1, CTNNA1, CTNNB1, CTNNBL1, CTPS1, CTR9, CUL1, CUL2, CUL4B, CWF19L2, CXXC1, CYB561A3, CYB5B, CYB5R4, CYC1, CYCS, DCLRE1B, DCPS, DCTN3, DCTN5, DCTN6, DDOST, DDRGK1, DDX10, DDX19A, DDX20, DDX21, DDX24, DDX31, DDX39B, DDX3X, DDX46, DDX5, DDX56, DENND4A, DENND4C, DENR, DGCR8, DHFR, DHODH, DHRSX, DHX16, DHX29, DHX35, DHX38, DHX8, DICER1, DLD, DLG5, DLST, DMXL1, DNAJB11, DNAJC17, DNAJC19, DNAJC21, DNAJC9, DNM2, DNTTIP2, DOCK5, DOCK7, DOLPP1, DONSON, DOT1L, DPAGT1, DPF2, DPM1, DPM2, DPM3, DPP9, DRAP1, DROSHA, DSCC1, DSN1, DTYMK, DUSP22, DUT, DYNC1LI2, DYNLL1, DYRK1A, E2F3, E4F1, EAF1, EBF1, ECD, EED, EEFSEC, EFL1, EFNA5, EFR3A, EGFR, EGLN1, EIF1, EIF1AX, EIF2B2, EIF2B5, EIF2S1, EIF2S2, EIF2S3, EIF3B, EIF3E, EIF3F, EIF3G, EIF3H, EIF3M, EIF4A1, EIF4A3, EIF4G1, EIF5, ELAC2, ELF1, ELL, ELMO2, ELOA, ELOC, ELOVL1, ELP1, ELP2, ELP3, ELP6, EMC2, EMC3, EMC4, EMC6, EMC7, EMC8, ENO1, ENY2, EP300, EPB41L2, EPRS1, ERBB2, ERBB3, ERC1, ERCC2, ERCC4, ERCC6L, ERH, ESF1, ESS2, ETF1, EXOC1, EXOC3, EXOC4, EXOC5, EXOC8, EXOSC1, EXOSC10, EXOSC3, EXOSC4, EXOSC6, EXOSC8, F8A1, FADD, FAM117B, FAM32A, FAM50A, FAM89B, FANCI, FAR1, FASN, FASTKD5, FBXO11, FBXO42, FBXO5, FBXO7, FBXW11, FCHO2, FDFT1, FDPS, FDX2, FDXR, FECH, FERMT1, FERMT2, FGFR1, FH, FKBPL, FLCN, FLI1, FLII, FNIP1, FNTA, FOSL1, FOXA1, FOXK1, FOXO1, FPGS, FTSJ3, FUBP1, FURIN, FXN, GAB1, GABPA, GABPB1, GAK, GAPDH, GAPVD1, GAR1, GART, GATA3, GBF1, GCLM, GDI2, GEMIN4, GEMIN5, GEMIN7, GEMIN8, GET1, GET4, GFI1, GFPT1, GGNBP2, GGPS1, GINS2, GINS3, GJC1, GLE1, GLI4, GLMN, GLRX3, GLS, GMNN, GMPPB, GMPS, GNB1L, GNL3, GNL3L, GOLT1B, GPATCH1, GPATCH8, GPHRA, GPI, GPKOW, GPX4, GPX8, GRB2, GRHL2, GRK2, GRWD1, GSK3B, GSPT1, GTF2A1, GTF2E2, GTF2F1, GTF2F2, GTF2H1, GTF2H2C, GTF2H3, GTF2H5, GTF3A, GUK1, H2AC14, H2AC6, H2AZ1, HAPSTR1, HAUS1, HAUS3, HAUS4, HAUS6, HAUS7, HAUS8, HBS1L, HCFC1, HCFC1R1, HDAC1, HEATR1, HEATR3, HEMK2, HERPUD1, HES6, HGS, HIKESHI, HINFP, HMGCR, HMGCS1, HNF1B, HNRNPC, HNRNPH1, HNRNPK, HNRNPL, HNRNPM, HSCB, HSD17B10, HSD17B12, HSF1, HSPA13, HSPA14, HSPA5, HSPA8, HTATSF1, HTT, HUS1, HYCC2, HYOU1, HYPK, IARS1, ICE1, ICE2, IDH3A, IGBP1, IGF1R, IGF2BP1, IK, IKBKB, ILK, IMPDH2, INCENP, ING3, INPPL1, INTS3, INTS6, INTS8, IPMK, IPO5, IPO9, IPPK, IREB2, IRF2, IRF2BP2, IRF4, IRF5, IRF9, IRS1, IRS2, ISCU, ISL1, ISY1, ITGA3, ITGAV, ITGB1, ITGB5, ITM2A, ITPK1, JUN, JUNB, KATNA1, KATNB1, KBTBD2, KCMF1, KCTD5, KDM5C, KDSR, KEAP1, KIF11, KIF18A, KIF2C, KIN, KLF16, KLF5, KMT2C, KMT2D, KNL1, KPNA2, KPNB1, KRAS, LAMA3, LAMTOR4, LAS1L, LDB1, LEMD2, LIAS, LIG1, LIG3, LIMD2, LIMS1, LIN28B, LIN54, LIPT1, LMNA, LMO2, LRP8, LRR1, LSG1, LSM2, LSM3, LSM8, LTO1, LYRM4, MAEA, MAGOH, MAK16, MANF, MAPK1, MAPK6, MAPKAPK2, MARK2, MASTL, MAT2A, MAU2, MAX, MBD2, MBD3, MBD6, MBNL1, MBTPS1, MBTPS2, MCL1, MCM10, MCM2, MCM6, MCM7, MCPH1, MCTS1, MDM2, MDM4, MDN1, MECR, MED1, MED10, MED11, MED12, MED13L, MED14, MED15, MED16, MED17, MED19, MED21, MED23, MED24, MED25, MED30, MED31, MED4, MED6, MED9, MEF2B, MEF2C, MEN1, MEPCE, METAP1, METAP2, METTL14, METTL3, MFAP1, MGRN1, MICOS10, MIMS1, MIOS, MIS18BP1, MLST8, MMD, MMGT1, MMS19, MNAT1, MNT, MOB4, MON2, MPDU1, MPHOSPH8, MPI, MRE11, MRM2, MRPL14, MRPL15, MRPL21, MRPL28, MRPL30, MRPS31, MRPS7, MRTO4, MSI2, MSTO1, MT1G, MTA2, MTBP, MTF1, MTHFD1, MTOR, MTR, MVD, MVK, MYB, MYBBP1A, MYBL2, MYC, MYCN, MYH9, MYL12A, MYL12B, MZT1, MZT2A, NAA10, NAA20, NAA40, NACA, NAF1, NAMPT, NAPA, NAPG, NARS1, NARS2, NBAS, NBEAL1, NCAPD2, NCAPD3, NCAPH2, NCBP1, NCKAP1, NCKAP1L, NCLN, NCOA5, NCOA6, NDC80, NDE1, NDOR1, NDUFA11, NDUFA6, NDUFA8, NDUFB10, NDUFB11, NDUFB5, NDUFB8, NDUFB9, NDUFS8, NEDD1, NEDD8, NELFCD, NFE2L2, NFS1, NFYC, NHLRC2, NIP7, NIPBL, NKAP, NKAPD1, NMD3, NMNAT1, NMT1, NOL6, NOL7, NOL8, NOLC1, NOM1, NOP2, NOP56, NPAT, NPC1, NPLOC4, NR2C2AP, NRBP1, NRDE2, NRF1, NSF, NSMCE4A, NSRP1, NUCLEOLIN, NUDC, NUDCD3, NUDT21, NUMA1, NUP107, NUP155, NUP160, NUP205, NUP214, NUP42, NUP43, NUP58, NUP62, NUP85, NUP88, NUP93, NUP98, NUS1, NUTF2, NXT1, OAZ1, ODR4, OGDH, OGT, ORC1, ORC5, ORC6, OSBP, OSBPL9, OST4, OXSM, PABPC1, PABPN1, PAFAH1B1, PAICS, PAK2, PAPOLA, PAPSS1, PARD3, PARD6B, PAX3, PAX8, PBRM1, PCF11, PCGF5, PCID2, PCM1, PCNA, PCNX3, PCYT1A, PDCD2, PDCD7, PDCL, PDCL3, PDK1, PDS5B, PEDS1, PELP1, PET117, PEX19, PEX26, PEX6, PEX7, PFAS, PFDN5, PFDN6, PFN1, PGD, PGM3, PHACTR4, PHF2, PHF5A, PHLDA2, PI4KA, PICALM, PIGH, PIGL, PIGW, PIK3C3, PIK3CA, PIK3CD, PIM2, PIM3, PKN2, PKNOX1, PLK1, PMF1, PMM2, PMPCB, PMVK, PNKP, POLA1, POLD2, POLE2, POLE4, POLR1E, POLR1F, POLR1G, POLR1H, POLR2C, POLR2D, POLR2E, POLR2F, POLR2H, POLR2I, POLR2J, POLR2K, POLR2L, POLR3B, POLR3D, POLR3F, POMP, POP1, POP4, POP7, POU2AF1, PPA1, PPAN, PPAT, PPCDC, PPCS, PPIL1, PPIL2, PPIL4, PPM1D, PPM1G, PPP1CA, PPP1CC, PPP1R10, PPP1R12A, PPP1R15B, PPP1R2, PPP2CA, PPP2R1A, PPP2R2A, PPP2R3C, PPP2R5D, PPP6C, PPP6R3, PRB3, PRDM1, PRDM10, PRDX1, PRELID1, PRELID3B, PRKAA1, PRKAR1A, PRMT1, PRMT5, PRP4K, PRPF18, PRPF19, PRPF3, PRPF31, PRPF38A, PRPF4, PRPF6, PRPF8, PSMA1, PSMA2, PSMA3, PSMA4, PSMA5, PSMA6, PSMA7, PSMB1, PSMB2, PSMB3, PSMB4, PSMB5, PSMB6, PSMB7, PSMC1, PSMC2, PSMC5, PSMC6, PSMD11, PSMD12, PSMD14, PSMD2, PSMD3, PSMD6, PSMD7, PSMG1, PSTK, PTBP1, PTDSS1, PTK2, PTMA, PTP4A1, PTP4A2, PTPN1, PTPN11, PTPN23, PTRH1, PUF60, PWP2, PXN, PYROXD1, PYURF, RAB10, RAB35, RAB42, RAB6A, RABGEF1, RABIF, RAC1, RAD1, RAD21, RAD23B, RAE1, RAN, RAPGEF2, RAPGEF6, RASGRP2, RBBP4, RBBP7, RBM14, RBM15, RBM17, RBM18, RBM25, RBM27, RBM28, RBM33, RBM39, RBM42, RBM47, RBM8A, RBSN, RBX1, RCL1, RCOR1, RELA, RELB, REV3L, REXO2, RFC3, RFC4, RFK, RGP1, RHEB, RHOA, RHPN1, RIC1, RING1, RINT1, RIOK1, RIOK2, RMI1, RMI2, RMND5A, RNF113A, RNF146, RNF20, RNF8, RNGTT, RNMT, RNPS1, ROCK1, RPA1, RPA2, RPA3, RPAIN, RPAP1, RPAP2, RPF1, RPIA, RPL10, RPL11, RPL13, RPL15, RPL18A, RPL22, RPL23A, RPL27A, RPL3, RPL30, RPL35, RPL35A, RPL36A, RPL37, RPL38, RPL39, RPL5, RPL6, RPL7, RPL7A, RPL8, RPLP2, RPN2, RPP14, RPP25L, RPP38, RPRD1B, RPRD2, RPS19BP1, RPS21, RPS25, RPS27A, RPS29, RPS3, RPS5, RPS6, RPS9, RRAGA, RRAGC, RRM1, RRM2, RRP1, RSAD1, RSU1, RTEL1, RTF2, RTRAF, RTTN, RUVBL1, RXRA, SACK1H, SACS, SAMD4B, SAMM50, SAP30BP, SART1, SART3, SASS6, SATB2, SBNO1, SCAP, SCD, SCFD1, SCYL1, SDAD1, SDC1, SDE2, SDHA, SDHB, SDHC, SDHD, SEC13, SEC16A, SEC23B, SEC61G, SEC63, SECISBP2, SELENOS, SEM1, SEPHS2, SEPSECS, SERPINB6, SETD1B, SETD3, SETD5, SETDB1, SF3A1, SF3A2, SF3A3, SF3B2, SF3B3, SF3B4, SF3B5, SF3B6, SFPQ, SGF29, SGO1, SH3GL1, SIPA1, SKA1, SKA3, SKP2, SLC16A1, SLC16A3, SLC20A1, SLC25A19, SLC25A28, SLC25A3, SLC25A37, SLC2A1, SLC30A9, SLC31A1, SLC33A1, SLC35A3, SLC38A1, SLC39A7, SLC3A2, SLC4A7, SLC5A3, SLC7A1, SLC7A5, SLC7A6OS, SLF1, SLFN12, SLPI, SLU7, SMAD7, SMARCA4, SMARCA5, SMARCB1, SMARCD1, SMARCE1, SMC1A, SMC2, SMG1, SMG6, SMG7, SMN2, SMU1, SNAI2, SNAP23, SNAPC1, SNAPC3, SNIP1, SNRNP200, SNRNP25, SNRNP27, SNRNP40, SNRNP48, SNRNP70, SNRPB, SNRPB2, SNRPD1, SNRPE, SNRPF, SNU13, SNUPN, SNW1, SOCS3, SOD2, SOX10, SOX11, SOX8, SOX9, SP1, SPC24, SPI1, SPICE1, SPINT2, SPOUT1, SPTSSA, SRD5A3, SREBF1, SRF, SRFBP1, SRM, SRP54, SRP68, SRP72, SRP9, SRPK1, SRPRA, SRRM2, SRRT, SRSF1, SSH2, SSR2, SSR3, SSR4, STAG1, STAG2, STAMBP, STIL, STK11, STK17B, STRAP, STRIP1, STT3A, STX18, STX4, STXBP3, SUGP1, SUGT1, SUPT16H, SUPT20H, SUPT6H, SUPT7L, SURF6, SUZ12, SYMPK, SYS1, SYVN1, TACC3, TADA1, TADA2B, TADA3, TAF1, TAF10, TAF1A, TAF1B, TAF1D, TAF2, TAF4, TAF5L, TAF6, TAF6L, TANGO6, TARS1, TARS2, TASOR2, TBC1D3B, TBCB, TBCC, TBCE, TBL1XR1, TBP, TCF3, TCF7L2, TCOF1, TCP1, TEAD1, TEAD3, TERF1, TERF2, TEX10, TFAP2C, TFAP4, TFDP1, TFRC, TGFBRAP1, TGIF1, TGS1, THAP1, THAP11, THAP3, THBS2, THOC1, THOC2, THOC3, THOC5, THOC7, TIAL1, TICRR, TIMELESS, TIMM17A, TIMM29, TIMM9, TINF2, TIPARP, TLN1, TM2D2, TMA16, TMBIM1, TMED10, TMEM161B, TMEM165, TMEM258, TNPO1, TOE1, TOMM20, TONSL, TOP3A, TOPBP1, TP53BP1, TP53BP2, TP63, TPK1, TPR, TPX2, TRA2B, TRAF2, TRAPPC1, TRAPPC10, TRAPPC11, TRAPPC13, TRAPPC4, TRAPPC8, TRIM37, TRIO, TRIP13, TRIT1, TRMT5, TRMT6, TRMT61A, TRNAU1AP, TRPM7, TRRAP, TSC2, TSEN2, TSEN34, TSEN54, TSG101, TSLIG2, TSLIG3B, TSR1, TTC1, TTC7A, TTF1, TTF2, TTI2, TUBA1B, TUBA1C, TUBB, TUBB4B, TUBG1, TUBGCP3, TUBGCP6, TXN, TXNDC17, TXNRD1, TYMS, U2SURP, UAP1, UBA1, UBA2, UBA5, UBA52, UBA6, UBALD1, UBALD2, UBAP1, UBC, UBE2D3, UBE2G2, UBE2I, UBE2J1, UBE2K, UBE2M, UBE2N, UBE2Q1, UBE2S, UBE2Z, UBIAD1, UBR4, UFC1, UFD1, UFL1, UFM1, UFSP2, UGCG, ULK3, UMPS, UPF1, UPF2, UQCRC1, UQCRC2, UQCRFS1, URB1, URB2, URI1, UROD, UROS, USP14, USP37, USP47, USP5, USP7, USP8, USPL1, UTP14A, UTP23, UTP25, UVRAG, UXS1, UXT, VAV3, VBP1, VCL, VDAC1, VEZT, VHL, VIRMA, VMA21, VMA22, VPS13D, VPS16, VPS18, VPS26A, VPS28, VPS33A, VPS36, VPS37A, VPS39, VPS41, VPS45, VPS4A, VPS4B, VPS50, VPS52, VPS53, VPS72, VPS8, VRK1, WAPL, WARS1, WASF2, WASHC3, WASL, WBP11, WBP4, WDR1, WDR24, WDR3, WDR4, WDR46, WDR7, WDR70, WDR73, WDR77, WDR82, WDR89, WNK1, WRAP73, WRN, WSB1, WSB2, WTAP, WWTR1, XPNPEP1, XPO1, XPO7, XRCC2, XRN2, YAP1, YBX1, YEATS2, YEATS4, YJU2B, YKT6, YPEL4, YRDC, YTHDC1, YY1, ZBTB18, ZBTB35, ZC3H13, ZC3H18, ZC3H3, ZEB1, ZEB2, ZFP36L1, ZFPM1, ZFR, ZFX, ZMAT5, ZMYND8, ZNF217, ZNF236, ZNF296, ZNF318, ZNF335, ZNF407, ZNF559, ZNF574, ZNF622, ZNF665, ZNF830, ZNHIT1, ZNHIT3, ZPR1, ZRSR2, ZW10, ZWILCH, ZWINT
Column: 41598_2022_6813_MOESM2_ESM.xlsx-TableS1-Table_S1_List_of_high_C-score_0_25_gene_pairs
Caption: 0.058% of the 9196 × 13,577 gene pairs in the human genome (Supplementary Table **S1**)  Supplementary Tables

Genes (109): ABL1, ADSS2, AKT1, AKT2, ALDOA, ALDOC, ARID1A, ARID2, ATM, BCL2, BCL2L1, BCL2L2, BCL9L, BRAF, BRCA1, BRCA2, BRD4, CCNT1, CD81, CDH1, CDK4, CDK6, CDK9, CDKN2A, CEP250, CHEK1, CTNNB1, DHFR, DLD, DYNLT3, EEF2, EGFR, ENO1, ERBB2, FERMT1, FGFR2, FNTA, G6PD, GAPDH, GATA3, HDAC1, HK2, HNF1B, HSP90AA1, IGF1R, IGFBP3, IMPDH1, KDM5C, KIT, KMT2D, KRAS, MAP2K1, MAP2K2, MAP3K1, MAPK1, MAPK3, MCL1, MDH2, ME1, ME2, MED12, MED25, MLH1, MTCH2, MTOR, NF1, PARP1, PBRM1, PC, PDGFRA, PDHB, PDHX, PEX1, PFKL, PGD, PIK3CA, POLD1, PRB3, RAB10, RAB22A, RBM10, RPE, RPS6KB1, RRM2, RXRA, SETD2, SLC25A1, SMARCA4, SMARCB1, SOCS3, SRC, TALDO1, TCF7L2, TKT, TOP1, TRIP4, TSC22D2, TUBG1, TYMS, UBB, UBC, VEGFA, VHL, WARS1, WEE1, WNK1, YAF2, YAP1, ZNF217
Column: 41598_2022_6813_MOESM2_ESM.xlsx-TableS3-Table_S3_List_of_combinatorial_CRISPR-screened_gene_pairs_in_published_literature
Caption: 0.058% of the 9196 × 13,577 gene pairs in the human genome (Supplementary Table **S1**)  Supplementary Tables

Genes (148): ABL1, ADA, AKT1, AKT2, AKT3, ALDOC, APC, ARID1A, ARID2, ARNT, ATM, BCL2, BCL2A1, BCL2L1, BCL2L2, BCL9L, BRAF, BRCA1, BRCA2, BRD4, BTK, CASP8, CCNT1, CD81, CDH1, CDK4, CDK6, CDK9, CDKN1B, CDKN2A, CEP250, CHEK1, CHEK2, CHST14, CRYL1, CTNNB1, DHFR, DLAT, DLD, DYNLT3, EGFR, ENO2, ENO3, ERBB2, FBP1, FERMT1, FGFR2, FGFR3, FNTA, GATA3, GATA6, GOT1, GSK3A, H6PD, HDAC1, HDAC2, HDAC6, HK1, HNF1B, HSP90AA1, IGFBP3, JAK2, KDM5C, KDM6A, KIT, KMT2D, KRAS, LAD1, LDHA, LDHB, LEF1, MAP2K1, MAP3K1, MAPK1, MAPK3, MCL1, MDH1, ME1, ME2, MED12, MED25, MET, MLH1, MSH6, MTCH2, MTOR, NF1, PARP1, PARP2, PBRM1, PC, PDGFRA, PDHA1, PDHB, PDHX, PEX1, PFKM, PFKP, PGAM1, PIK3CA, PIK3R1, PKM, POLD1, PTEN, RAB10, RAB22A, RAD52, RB1, RBM10, ROR1, RPE, RPS6KB1, RRM2, RUNX1, RXRA, SETD2, SLC25A1, SMAD4, SMARCA4, SMARCB1, SMO, SOCS3, SRC, TALDO1, TCF7, TCF7L2, TEAD2, TEAD4, TGFB1, TOP1, TP53, TPI1, TRIP4, TSC1, TSC22D2, TUBG1, TYMS, UBB, UBC, UBE2L6, VEGFA, VHL, WARS1, WEE1, WNK1, YAF2, YAP1, ZNF217
Column: 41598_2022_6813_MOESM2_ESM.xlsx-TableS3-Unnamed_1
Caption: 0.058% of the 9196 × 13,577 gene pairs in the human genome (Supplementary Table **S1**)  Supplementary Tables

Paper: PMC8863889
